Paper: PMC7518144
Gene lists read by software from the paper's tables and supplementary files (Rummagene). Names were converted to human gene symbols, whatever the organism studied; row order is not kept.

Column: Table_1.XLS-PCOS_v_sControl-Gene_name
Caption: on 68 proteins had decreased levels of acetylation in PCOS group (Figures 2A,B and **Supplementary Table 1**)  Click here for additional data file
Genes (313): ACAA2, ACAT1, ACAT2, ACLY, ACOX1, ACSL4, ACSS3, ACTG1, AK3, AKAP17A, AKR1B1, ALDH18A1, ALDH6A1, ALDH9A1, ANKRD22, ANXA2, ANXA4, ANXA5, ANXA6, AP1B1, ARPC3, ARPC4, ASMTL, ATIC, ATL3, ATM, ATP2B4, ATP5F1A, ATP5PO, ATP6V0A1, BLVRB, BZW1, C3, CA2, CAD, CALR, CANX, CAP1, CAPZA1, CAPZA2, CAT, CBR1, CCAR2, CCDC6, CCT2, CCT6A, CD2BP2, CD59, CHAMP1, CKB, CLIC1, CLPB, CLTC, CLU, COL6A3, COPZ1, COX4I1, CPOX, CPSF4, CPT1A, CS, CSTB, CYB5A, CYP11A1, CYP19A1, DDX39A, DDX39B, DDX5, DHX30, DLAT, DLD, DYNC1H1, ECH1, EEF1G, EEF2, EFNB1, EIF3E, ELOB, ENO1, EP300, EPHX1, ERAP1, ERP44, FABP3, FAM3C, FASN, FDXR, FERMT3, FGA, FHL1, FKBP1A, FKBP3, FKBP4, FLNA, FOS, G3BP2, G6PD, GANAB, GAPDH, GET4, GJA1, GLUD1, GNAI1, GOT2, GPAT3, GPI, GRB2, GSTA1, GSTA4, H1-5, H2AC6, H3C15, H4C1, HADHA, HADHB, HBB, HCLS1, HK2, HMGB1, HMGB2, HMGCL, HNRNPC, HNRNPF, HNRNPK, HNRNPL, HNRNPM, HNRNPU, HSD17B1, HSD17B12, HSD17B7, HSDL2, HSP90AA1, HSP90AB1, HSP90B1, HSPA1B, HSPA5, HSPA8, HSPD1, HUWE1, HYPK, IDH1, IDH2, IGF2R, IMPDH2, INHA, INTS4, ITGA6, LARP1, LETM1, LMAN1, LMAN2L, LMF2, LONP1, LSS, LTA4H, LTF, MAP4, MATR3, MCM6, MDH2, MIF, MRPL9, MRPS7, MSN, MTHFD1, MYH10, MYH9, MYO1B, NAA15, NANS, NAP1L1, NAT10, NIPSNAP3A, NME2, NONO, NPC2, NSUN2, NUCB1, NUP88, OGDH, OPA1, P4HB, PABPC1, PARP1, PDCD11, PDCD5, PDCD6IP, PDIA3, PDIA4, PEBP1, PGAM1, PGK1, PGRMC1, PITRM1, PKM, PLA2G4A, POR, PPA1, PPIA, PPIB, PPIF, PPM1G, PPP1CC, PRDX1, PRDX2, PRDX5, PRDX6, PRKAR2A, PRKDC, PSMB7, PSMC5, PSMD8, PSMF1, PTBP1, PTGFRN, PTPN11, RAB18, RAB1B, RAB6A, RAC1, RALGAPB, RBBP7, RDX, REEP5, REXO2, RHOG, RHOT1, RNF213, RPL11, RPL12, RPL14, RPL18A, RPL27A, RPL32, RPL35, RPL35A, RPL4, RPL5, RPL6, RPN1, RPS10, RPS11, RPS15A, RPS24, RPS27A, RPS9, RRP1, RSL1D1, RTN3, RTRAF, S100A10, S100A6, S100A8, SAFB, SCARB1, SEC31A, SERPINA1, SERPINH1, SF3A3, SF3B1, SF3B3, SFPQ, SIN3A, SLC25A3, SLC25A6, SMARCA1, SMC3, SNRNP200, SNX6, SPTAN1, SPTBN1, SRP54, SRP68, SRRT, STIM2, STIP1, STMN1, STOML2, STRAP, STT3B, SURF4, TALDO1, TCP1, TES, TF, TGM2, TKT, TMED10, TMED4, TPI1, TPR, TRIM28, TRIM33, TSLIG3B, TSN, TUBA1A, TUFM, UGP2, USO1, USP5, USP9X, VAMP7, VDAC2, VPS18, VPS35, WDR1, XPO1, XRCC5, XRCC6, XRN1, YWHAB, YWHAE, YWHAZ
